Source: Rummagene, which extracts columns of genes from supplementary tables. Genes are given as human symbols even where the study used another organism, and not in the table's order.

Genes (11): HCRTR2, GABRA2, CYP7B1, EFL1, HTR7, ERBB4, PIGF, YARS1, IPO9, TLR5, CACNA1C
Column: 41467_2019_11456_MOESM4_ESM.xlsx-Sheet1-Unnamed_11
Caption: Sleepiness loci lie in genomic regions encompassing 164 genes (Supplementary Data **3**)  Dataset 3

Genes (23): LMOD1, CACNA1C, NKAIN2, SLC39A8, S100PBP, DOCK1, TMEM247, RAI1, PLCL1, PATJ, ECE2, ASAP1, CPEB1, HCRTR2, BTBD9, PRKCB, KSR2, ERBB4, SNX17, GABRA2, SUSD4, SIL1, AGAP1
Column: 41467_2019_11456_MOESM2_ESM.xlsx-Sheet1-Unnamed_2; 41467_2019_11456_MOESM3_ESM.xlsx-Sheet1-Unnamed_3
Caption: sleep duration did not substantially alter effect estimates of the identified signals (Supplementary Data **1**)  Dataset 1

Genes (15): CACNA1C, BTBD9, CPEB1, ECE2, GABRA2, CADM2, PRKCB, POM121L2, RAI1, LMOD1, NKAIN2, PATJ, ASAP1, KSR2, SLC39A8
Column: 41467_2019_11456_MOESM5_ESM.xlsx-Sheet1-Unnamed_7
Caption: We performed fine mapping analyses for potential causal variants using PICS**4**  Dataset 4

Paper: PMC6692391
